Gene lists read by software from the paper's tables and supplementary files (Rummagene). Names were converted to human gene symbols, whatever the organism studied; row order is not kept.

Genes (16): CDC25B, CMTM8, DGKH, DPP10, FZD2, GABBR2, JAM3, NALCN, NXN, PALB2, PLCG2, RBFOX1, SORCS2, TCF7L1, TDRD9, WHRN
Column: v1.xml-Table_1-Unnamed_0

Paper: PMC2694406
